Source: Rummagene, which extracts columns of genes from supplementary tables. Genes are given as human symbols even where the study used another organism, and not in the table's order.

Genes (20): AKT1, NCAM1, PTK7, SACK1A, TGFB1, ATP6AP2, NOTCH1, SOX4, YAP1, SOX7, ZNF503, YWHAZ, NRAS, LOXL4, KLF9, KRAS, MAP2K1, POLR3G, FOXL2, RASAL2
Column: fcell-12-1397788.nxml-TABLE_1-Target

Paper: PMC11163066
